Source: Rummagene, which extracts columns of genes from supplementary tables. Genes are given as human symbols even where the study used another organism, and not in the table's order.

Genes (179): AGA, AKT1, AKT2, B3GALT1, B3GALT2, B3GALT5, B3GNT2, B3GNT3, B3GNT4, B4GALT1, B4GALT2, B4GALT3, B4GALT4, B4GALT5, B4GALT6, BSG, C1GALT1, C1GALT1C1, CD24, CD44, CDH1, CDH2, COPA, CXCL8, EDEM1, EDEM2, EDEM3, EGF, EGFR, EIF4E, EPHB1, ERBB2, ERBB3, EXT1, EXT2, FES, FGF18, FGF2, FGF23, FLT1, FLT3, FLT4, FUCA1, FUT1, FUT2, FUT3, FUT4, FUT5, FUT6, FUT7, FUT8, FUT9, GALNT1, GALNT10, GALNT11, GALNT12, GALNT14, GALNT2, GALNT3, GALNT6, GALNT7, GALNT8, GANAB, GCNT1, GCNT2, GCNT3, GCNT4, GLB1, GLG1, GNPTAB, GOLM1, GOLPH3, GPAA1, GPC1, GPC3, HBEGF, HEXA, HEXB, HGF, HIF1A, HMMR, HPSE, HPX, HRAS, ICAM1, IGF1R, IGFBP3, IHH, KDELR1, KDELR2, KDELR3, KDR, KIT, LGALS1, LGALS3, MAN1A1, MAN1A2, MAN1B1, MAN1C1, MAN2A1, MAN2A2, MAN2B1, MANBA, MGAT1, MGAT2, MGAT3, MGAT4A, MGAT4B, MGAT4C, MGAT5, MMP14, MMP2, MMP9, MOGS, MTOR, MUC1, MUC16, MUC2, MUC4, MYC, NAGPA, NDST1, NEU1, NEU2, NEU3, NRP1, OGA, OGT, PDGFA, PDGFB, PDK1, PIGA, PIK3CA, PODXL, POFUT1, POFUT2, POMGNT1, POMT1, POMT2, PRKCSH, PTEN, RPS6, SDC1, SDC4, SELE, SELL, SELP, SELPLG, SIGLEC1, SIGLEC15, SIGLEC5, SIGLEC6, SIGLEC7, SIGLEC8, SIGLEC9, SRC, ST3GAL1, ST3GAL2, ST3GAL5, ST3GAL6, ST6GAL1, ST6GALNAC2, ST6GALNAC5, ST8SIA2, ST8SIA3, ST8SIA4, SULF1, TGFB1, TIMP1, TNF, TNFRSF25, TP53, TSC1, TSC2, UGGT1, UGGT2, VEGFA, VHL, VIM
Column: 41598_2024_72901_MOESM1_ESM.xlsx-Supplementary_Table_1-Unnamed_1

Genes (197): ADORA2A, ANXA1, ARG1, ARG2, B2M, BIRC5, BTLA, BTNL2, CADM1, CALR, CCL1, CCL11, CCL13, CCL14, CCL15, CCL17, CCL18, CCL2, CCL20, CCL22, CCL23, CCL24, CCL25, CCL26, CCL27, CCL28, CCL5, CCL7, CCL8, CCR1, CCR10, CCR2, CCR3, CCR4, CCR5, CCR6, CCR7, CCR8, CCR9, CD160, CD2, CD226, CD244, CD247, CD27, CD274, CD276, CD28, CD3D, CD3E, CD3G, CD40, CD40LG, CD48, CD58, CD70, CD80, CD86, CD96, CRTAM, CSF1, CSF1R, CTLA4, CX3CL1, CX3CR1, CXCL1, CXCL10, CXCL11, CXCL12, CXCL14, CXCL16, CXCL2, CXCL3, CXCL5, CXCL6, CXCL8, CXCL9, CXCR1, CXCR2, CXCR3, CXCR4, CXCR5, CXCR6, DNMT1, EDNRB, ENTPD1, GZMB, HAVCR1, HAVCR2, HMGB1, HSP90AA1, HSP90AB1, HSP90B1, HSPA12A, HSPA12B, HSPA13, HSPA14, HSPA1A, HSPA1B, HSPA2, HSPA4, HSPA5, HSPA6, HSPA9, ICAM1, ICOS, ICOSLG, IDO1, IFNA10, IFNA14, IFNA21, IFNA4, IFNA7, IFNB1, IFNE, IFNG, IL10, IL10RB, IL12A, IL12B, IL13, IL1A, IL1B, IL2, IL2RA, IL4, IL6, IL6R, IRF5, ITGB2, KIR2DL3, KLF2, KLRK1, LAG3, LAIR1, LGALS9, MDM2, MICA, MICB, NECTIN2, NECTIN3, NOS1, NOS2, NOS3, PDCD1, PDCD1LG2, PDIA3, PRF1, PVR, RAET1G, SLAMF1, SLAMF6, SLAMF7, SLAMF8, SLAMF9, SMC3, STAT1, STING1, TAP1, TAP2, TAPBP, TGFB1, TGFBR1, TIGIT, TIMD4, TLR1, TLR10, TLR2, TLR3, TLR4, TLR5, TLR6, TLR7, TLR8, TLR9, TNF, TNFRSF13C, TNFRSF14, TNFRSF18, TNFRSF25, TNFRSF4, TNFRSF8, TNFRSF9, TNFSF13, TNFSF13B, TNFSF14, TNFSF15, TNFSF4, TNFSF8, TNFSF9, ULBP1, VEGFA, VSIR, VTCN1, XCL1, XCL2, XCR1
Column: 41598_2024_72901_MOESM1_ESM.xlsx-Supplementary_Table_3-Supplementary_Table_3_Immunomodulators_chemokines_and_cancer-immunity_cycle_genes_correlated_with_MAN1C1_expression_in_glioma

Genes (169): ADORA2A, ANXA1, ARG1, ARG2, B2M, BIRC5, BTLA, BTNL2, CADM1, CALR, CCL11, CCL13, CCL15, CCL17, CCL18, CCL2, CCL20, CCL22, CCL23, CCL25, CCL26, CCL27, CCL5, CCL7, CCL8, CCR1, CCR10, CCR2, CCR3, CCR4, CCR5, CCR6, CCR7, CCR8, CD160, CD2, CD226, CD244, CD247, CD27, CD274, CD276, CD28, CD3D, CD3E, CD3G, CD40, CD40LG, CD48, CD58, CD70, CD80, CD86, CD96, CRTAM, CTLA4, CX3CL1, CXCL1, CXCL10, CXCL11, CXCL12, CXCL14, CXCL16, CXCL3, CXCL6, CXCL8, CXCL9, CXCR1, CXCR2, CXCR3, CXCR4, CXCR5, CXCR6, DNMT1, EDNRB, GZMB, HAVCR2, HSP90AB1, HSP90B1, HSPA12A, HSPA12B, HSPA14, HSPA1B, HSPA2, HSPA4, HSPA5, HSPA6, HSPA9, ICAM1, ICOS, ICOSLG, IDO1, IFNA21, IFNA4, IFNB1, IFNG, IL10, IL10RB, IL12A, IL12B, IL1A, IL1B, IL2, IL2RA, IL4, IL6, IRF5, ITGB2, KLF2, KLRK1, LAG3, LAIR1, LGALS9, MDM2, MICA, MICB, NECTIN2, NECTIN3, NOS1, NOS2, NOS3, PDCD1, PDCD1LG2, PDIA3, PRF1, PVR, RAET1G, SLAMF1, SLAMF6, SLAMF7, SLAMF8, SLAMF9, SMC3, STAT1, STING1, TAP1, TAP2, TAPBP, TGFB1, TGFBR1, TIMD4, TLR1, TLR10, TLR2, TLR3, TLR4, TLR5, TLR6, TLR7, TLR8, TNFRSF13C, TNFRSF14, TNFRSF18, TNFRSF25, TNFRSF4, TNFRSF9, TNFSF13, TNFSF13B, TNFSF14, TNFSF15, TNFSF4, TNFSF8, ULBP1, VEGFA, VSIR, VTCN1, XCL1, XCL2, XCR1
Column: 41598_2024_72901_MOESM1_ESM.xlsx-Supplementary_Table_4-Supplementary_Table_4_Prognostic_significance_of_correlated_genes_in_the_TCGA_dataset

Genes (19): ANXA1, BIRC5, CADM1, CCL27, CCR6, CCR8, CD274, CD276, CD58, CD70, CX3CL1, CXCL12, HSPA14, KLRK1, MDM2, TNFRSF14, TNFSF14, ULBP1, VEGFA
Column: 41598_2024_72901_MOESM1_ESM.xlsx-Supplementary_Table_5-Supplementary_Table_5_Genes_and_their_coefficients_used_to_develop_the_immune-prognostic_score

Paper: PMC11436702
